Paper: PMC10063665 (part 6 of 9)
Gene lists read by software from the paper's tables and supplementary files (Rummagene). Names were converted to human gene symbols, whatever the organism studied; row order is not kept.

Column: 42003_2023_4683_MOESM7_ESM.xls-9-hg19_kgXref_geneSymbol
Caption: for those involved in neurodevelopment and neurodevelopmental and neurological disease (Fig. 1f, Supplementary Data **4**)  Supplementary Data 4
Genes (733): ABCA1, ABCA2, ABHD17B, ABITRAM, ABL1, ABO, ACER2, ACO1, ACTL7A, ACTL7B, ADAMTS13, ADAMTSL1, ADAMTSL2, ADGRD2, AGPAT2, AGTPBP1, AIF1L, AJM1, AK1, AK3, AK8, AKNA, ALAD, ALDH1A1, ALDH1B1, ALDOB, ALG2, AMBP, ANAPC2, ANGPTL2, ANKRD18A, ANKRD18B, ANKS6, ANP32B, ANXA1, AOPEP, APBA1, APTX, AQP3, AQP7, ARHGEF39, ARID3C, ARPC5L, ARRDC1, ASB6, ASPN, ASS1, ASTN2, ATOSB, ATP6V1G1, AUH, B4GALT1, BAAT, BAG1, BARHL1, BARX1, BBLN, BICD2, BNC2, BRD10, BRD3, BRD3OS, BSPRY, C5, C8G, C9orf152, C9orf153, C9orf40, C9orf43, C9orf50, C9orf57, C9orf72, C9orf78, C9orf85, CA9, CAAP1, CACFD1, CACNA1B, CAMSAP1, CARD19, CARD9, CARNMT1, CAVIN4, CCDC107, CCDC171, CCDC180, CCDC183, CCIN, CCL19, CCL21, CCL27, CD274, CD72, CDC14B, CDC26, CDC37L1, CDK20, CDK5RAP2, CDK9, CDKN2A, CDKN2B, CEL, CEMIP2, CENPP, CEP78, CER1, CERCAM, CFAP157, CFAP77, CFAP95, CHMP5, CIMIP2A, CIMIP2B, CIZ1, CKS2, CLIC3, CLTA, CNTFR, CNTLN, CNTNAP3, CNTNAP3B, CNTRL, COL15A1, COL27A1, COL5A1, COQ4, CORO2A, CRAT, CRB2, CREB3, CTNNAL1, CTSL, CTSV, CYLC2, CYSRT1, DAB2IP, DAPK1, DBH, DCAF10, DCAF12, DCTN3, DDX31, DENND1A, DENND4C, DIPK1B, DIRAS2, DMAC1, DMRT1, DMRT2, DMRT3, DMRTA1, DNAI1, DNAJA1, DNAJB5, DNAJC25, DNAJC25-GNG10, DNLZ, DNM1, DOCK8, DOLK, DOLPP1, DPH7, DPM2, DPP7, DYNC2I2, ECM2, ECPAS, EDF1, EEIG1, EGFL7, EHMT1, ELAVL2, ELP1, ENDOG, ENG, ENHO, ENTPD2, ENTPD8, ENTR1, ENTREP1, EPB41L4B, EQTN, ERCC6L2, ERMP1, ERP44, EXD3, EXOSC2, EXOSC3, FAM120A, FAM120AOS, FAM163B, FAM219A, FAM221B, FAM78A, FANCC, FANCG, FBP1, FBP2, FBXO10, FBXW2, FBXW5, FCN1, FCN2, FGD3, FIBCD1, FKBP15, FKTN, FNBP1, FOCAD, FOXB2, FOXD4, FOXD4L3, FOXD4L5, FOXD4L6, FOXE1, FPGS, FREM1, FRMD3, FRMPD1, FRRS1L, FSD1L, FUBP3, FUT7, FXN, GABBR2, GADD45G, GALNT12, GALT, GAPVD1, GARNL3, GAS1, GBA2, GBGT1, GCNT1, GDA, GFI1B, GGTA1, GKAP1, GLDC, GLE1, GLIPR2, GLIS3, GLT6D1, GNA14, GNAQ, GNE, GNG10, GOLGA1, GOLGA2, GOLM1, GPR107, GPR21, GPSM1, GRHPR, GRIN1, GRIN3A, GSN, GTF3C4, GTF3C5, HABP4, HACD4, HAUS6, HDHD3, HEMGN, HINT2, HNRNPK, HRCT1, HSD17B3, HSDL2, HSPA5, IARS1, IDNK, IER5L, IFNA1, IFNA10, IFNA13, IFNA14, IFNA16, IFNA17, IFNA2, IFNA21, IFNA4, IFNA5, IFNA6, IFNA7, IFNA8, IFNB1, IFNE, IFNK, IFNW1, IFT74, IGFBPL1, IL11RA, IL33, INIP, INPP5E, INSL4, INSL6, INVS, IPPK, ISCA1, IZUMO3, JAK2, KANK1, KCNT1, KCNV2, KDM4C, KIAA1958, KIF12, KIF24, KIF27, KLF4, KLF9, KLHL9, KYAT1, LAMC3, LCN1, LCN10, LCN12, LCN15, LCN2, LCN6, LCN8, LCN9, LCNL1, LHX2, LHX3, LHX6, LINGO2, LMX1B, LPAR1, LRRC19, LRRC26, LRRC8A, LRSAM1, LURAP1L, MAMDC2, MAMDC4, MAN1B1, MAPKAP1, MED22, MED27, MEGF9, MELK, MIGA2, MLANA, MLLT3, MOB3B, MORN5, MPDZ, MRPL41, MRPL50, MRPS2, MRRF, MSANTD3, MSANTD3-TMEFF1, MSMP, MTAP, MUSK, MVB12B, MYMK, MYORG, NAA35, NACC2, NAIF1, NANS, NCBP1, NCS1, NDOR1, NDUFA8, NDUFB6, NEK6, NELFB, NFIB, NFIL3, NFX1, NIBAN2, NINJ1, NIPSNAP3A, NIPSNAP3B, NMRK1, NOL6, NOL8, NOTCH1, NOXA1, NPDC1, NPR2, NR4A3, NR5A1, NR6A1, NRARP, NSMF, NTMT1, NTNG2, NTRK2, NUDT2, NUP188, NUP214, NUTM2F, NUTM2G, NXNL2, OBP2A, OBP2B, ODF2, OGN, OLFM1, OLFML2A, OMD, OR13C2, OR13C3, OR13C4, OR13C5, OR13C8, OR13C9, OR13D1, OR13F1, OR13J1, OR1B1, OR1J1, OR1J2, OR1J4, OR1K1, OR1L1, OR1L3, OR1L4, OR1L6, OR1L8, OR1N1, OR1N2, OR1Q1, OR2K2, OR2S2, OR5C1, ORM1, ORM2, OSTF1, PABIR1, PAEP, PALM2AKAP2, PAPPA, PAX5, PAXX, PBX3, PCSK5, PDCD1LG2, PDCL, PGAP4, PGM5, PHF19, PHF2, PHPT1, PHYHD1, PIERCE1, PIGO, PIP5K1B, PIP5KL1, PKN3, PLAA, PLGRKT, PLIN2, PLPP6, PLPP7, PLPPR1, PMPCA, PNPLA7, POLE3, POLR1E, POMT1, PPP1R26, PPP3R2, PPP6C, PRDM12, PRKACG, PRPF4, PRRC2B, PRRX2, PRSS3, PRUNE2, PRXL2C, PSAT1, PSIP1, PSMB7, PSMD5, PTAR1, PTBP3, PTCH1, PTGDS, PTGES, PTGES2, PTGR1, PTGS1, PTPA, PTPDC1, PTPN3, PTPRD, PTRH1, PUM3, QNG1, QRFP, QSOX2, RAB14, RABEPK, RABGAP1, RABL6, RAD23B, RALGDS, RALGPS1, RANBP6, RAPGEF1, RASEF, RBM18, RC3H2, RCL1, RECK, REXO4, RFK, RFX3, RGP1, RGS3, RIC1, RIGI, RLN1, RLN2, RMI1, RNF183, RNF20, RNF208, RNF224, RNF38, ROR2, RORB, RPL12, RPL35, RPL7A, RPP25L, RPS6, RRAGA, RUSC2, RXRA, S1PR3, SAPCD2, SARDH, SAXO1, SCAI, SEC16A, SEC61B, SECISBP2, SEMA4D, SET, SETX, SH2D3C, SH3GL2, SH3GLB2, SHB, SHC3, SHOC1, SIGMAR1, SIT1, SLC1A1, SLC24A2, SLC25A25, SLC25A51, SLC27A4, SLC28A3, SLC2A6, SLC2A8, SLC31A1, SLC31A2, SLC34A3, SLC35D2, SLC44A1, SLC46A2, SLC71A2, SMARCA2, SMC2, SMC5, SMU1, SNAPC3, SNAPC4, SNX30, SOHLH1, SPACA9, SPAG8, SPATA31A1, SPATA31A3, SPATA31A5, SPATA31A6, SPATA31A7, SPATA31C1, SPATA31C2, SPATA31D1, SPATA31D3, SPATA31D4, SPATA31E1, SPATA31F1, SPATA31G1, SPATA6L, SPIN1, SPINK4, SPMIP6, SPOUT1, SPTAN1, SPTLC1, SSNA1, ST6GALNAC4, ST6GALNAC6, STKLD1, STOM, STOML2, STPG3, STRBP, STX17, STXBP1, SURF1, SURF2, SURF4, SURF6, SUSD1, SUSD3, SVEP1, SWI5, SYK, TAF1L, TAL2, TBC1D13, TBC1D2, TDRD7, TEK, TESK1, TEX10, TGFBR1, TJP2, TLE1, TLE4, TLN1, TLR4, TMC1, TMEFF1, TMEM141, TMEM203, TMEM215, TMEM245, TMEM250, TMEM252, TMEM268, TMEM38B, TMEM8B, TMOD1, TNC, TNFSF15, TNFSF8, TOMM5, TOPORS, TOR1A, TOR1B, TOR2A, TOR4A, TPD52L3, TPM2, TPRN, TRAF1, TRAF2, TRIM14, TRIM32, TRMO, TRMT10B, TRPM3, TRPM6, TRUB2, TSC1, TSTD2, TTC16, TTC39B, TTF1, TTLL11, TUBB4B, TUSC1, TUT7, TXN, TXNDC8, TYRP1, TZMP1, UAP1L1, UBAC1, UBAP1, UBAP2, UBE2R2, UBQLN1, UCK1, UGCG, UHRF2, UNC13B, URM1, USP20, VAV2, VCP, VLDLR, VPS13A, WASHC1, WDR31, WDR38, WDR5, WHRN, WNK2, XPA, ZBTB26, ZBTB34, ZBTB43, ZBTB5, ZBTB6, ZCCHC7, ZDHHC12, ZDHHC21, ZER1, ZFAND5, ZFP37, ZMYND19, ZNF169, ZNF189, ZNF322, ZNF367, ZNF462, ZNF483, ZNF484, ZNF510, ZNF618, ZNF658, ZNF782, ZNF79, ZNF883, ZNG1A, ZNG1E, ZNG1F

Column: 42003_2023_4683_MOESM7_ESM.xls-Chr10-f_Gene_ID
Caption: for those involved in neurodevelopment and neurodevelopmental and neurological disease (Fig. 1f, Supplementary Data **4**)  Supplementary Data 4
Genes (69): ABCC2, ADAMTS14, AGAP5, AKR1C4, ALOX5, ANAPC16, ARHGAP12, ARHGAP19, ARHGAP21, ARMH3, ATOH7, BAG3, BAMBI, BLOC1S2, BMS1, BTRC, CACUL1, CAMK1D, CCDC7, CCNY, CCSER2, CDC123, COL13A1, CPN1, CTNNA3, DNAJC1, DNMBP, EGR2, EIF4EBP2, ENTPD1, EXOC6, FANK1, GLUD1, GPR15LG, GRK5, HACD1, HNRNPF, IL2RA, INPP5F, IPMK, KIF11, LCOR, MRLN, MTG1, NRG3, NT5C2, OR13A1, PARD3, PFKFB3, PPA1, PPIF, PRDX3, PRF1, R3HCC1L, RASGEF1A, REEP3, RGS10, RPS24, SFRP5, SGMS1, SH3PXD2A, SLC16A9, TACC2, TSPAN14, UBTD1, WAPL, ZEB1, ZMIZ1, ZNF487

Column: 42003_2023_4683_MOESM7_ESM.xls-Chr10-l_Gene_ID
Caption: for those involved in neurodevelopment and neurodevelopmental and neurological disease (Fig. 1f, Supplementary Data **4**)  Supplementary Data 4
Genes (75): ADAMTS14, ALOX5, ANKRD2, BAMBI, C10orf67, CAMK1D, CC2D2B, CCDC6, CCDC7, CDHR1, CHST3, CISD1, CSTF2T, CTNNA3, CUL2, CYP26C1, DNAJC1, DNMBP, DOCK1, DPCD, EPC1, ERLIN1, FAM204A, FHIP2A, FRAT1, FXYD4, GJD4, GOLGA7B, GRK5, HECTD2, HHEX, HPS6, INPP5F, JAKMIP3, JCAD, KIF5B, LCOR, LOXL4, LRMDA, LYZL1, MACROH2A2, MRLN, NANOS1, NPFFR1, NRBF2, NRG3, OR13A1, PARG, PBLD, PFKFB3, PFKP, PKD2L1, PLCE1, PLPP4, PRTFDC1, PTCHD3, PTPN20, RBM17, SFMBT2, SH2D4B, SHLD2, SORCS3, SPRN, STAM, TACC2, TIAL1, UCN3, WAPL, WDR11, ZCCHC24, ZFAND4, ZMIZ1, ZNF239, ZNF487, ZNF503

Column: 42003_2023_4683_MOESM7_ESM.xls-10-hg19_kgXref_geneSymbol
Caption: for those involved in neurodevelopment and neurodevelopmental and neurological disease (Fig. 1f, Supplementary Data **4**)  Supplementary Data 4
Genes (698): A1CF, ABCC2, ABI1, ABLIM1, ABRAXAS2, ACADSB, ACBD5, ACBD7, ACSL5, ACSM6, ACTA2, ACTR1A, ADAM12, ADAM8, ADAMTS14, ADARB2, ADD3, ADGRA1, ADIRF, ADK, ADO, ADRA2A, ADRB1, AFAP1L2, AGAP4, AGAP5, AGAP6, AGAP9, AIFM2, AKR1C1, AKR1C2, AKR1C3, AKR1C4, AKR1C8, AKR1E2, ALDH18A1, ALOX5, ANAPC16, ANK3, ANKRD1, ANKRD16, ANKRD2, ANKRD22, ANKRD26, ANKRD30A, ANKRD30BL, ANXA11, ANXA7, ANXA8, ANXA8L1, AP3M1, APBB1IP, ARHGAP12, ARHGAP19, ARHGAP21, ARHGAP22, ARID5B, ARL3, ARL5B, ARMC3, ARMH3, ARMS2, AS3MT, ASAH2, ASAH2B, ASB13, ASCC1, ATAD1, ATE1, ATOH7, ATP5F1C, ATP5MK, ATRNL1, AVPI1, BAG3, BAMBI, BBIP1, BCCIP, BEND7, BICC1, BLNK, BLOC1S2, BMI1, BMPR1A, BMS1, BNIP3, BORCS7, BTAF1, BTBD16, BTRC, BUB3, C10orf105, C10orf120, C10orf53, C10orf62, C10orf67, C10orf71, C10orf88, C10orf90, C10orf95, C1QL3, CABCOCO1, CACNB2, CACUL1, CALHM1, CALHM2, CALHM3, CALML3, CALML5, CALY, CAMK1D, CAMK2G, CASP7, CC2D2B, CCAR1, CCDC172, CCDC186, CCDC3, CCDC6, CCDC7, CCNJ, CCNY, CCSER2, CDC123, CDH23, CDHR1, CDK1, CDNF, CELF2, CEP55, CFAP43, CFAP46, CFAP58, CFAP70, CH25H, CHAT, CHCHD1, CHST15, CHST3, CHUK, CISD1, CLRN3, CNNM1, CNNM2, COL13A1, COL17A1, COMMD3, COMMD3-BMI1, COMTD1, COX15, CPEB3, CPN1, CPXM2, CREM, CRTAC1, CSGALNACT2, CSTF2T, CTBP2, CTNNA3, CUBN, CUEDC2, CUL2, CUTC, CUZD1, CWF19L1, CXCL12, CYP17A1, CYP26A1, CYP26C1, CYP2C18, CYP2C19, CYP2C8, CYP2C9, CYP2E1, DCLRE1A, DCLRE1C, DDIT4, DDX21, DDX50, DEPP1, DHTKD1, DHX32, DIP2C, DKK1, DLG5, DMBT1, DNA2, DNAJB12, DNAJC1, DNAJC12, DNAJC9, DNMBP, DNTT, DOCK1, DPCD, DPYSL4, DRGX, DUSP29, DUSP5, DUX4, DYDC1, DYDC2, EBF3, EBLN1, ECD, ECHDC3, ECHS1, EDRF1, EEF1AKMT2, EGR2, EIF3A, EIF4EBP2, EIF5AL1, ELOVL3, EMX2, ENKUR, ENO4, ENTPD1, ENTPD7, EPC1, ERCC6, ERLIN1, EXOC6, EXOSC1, FAM107B, FAM13C, FAM149B1, FAM170B, FAM171A1, FAM204A, FAM241B, FAM24A, FAM24B, FAM25A, FAM25C, FAM53B, FANK1, FAS, FBH1, FBXL15, FBXW4, FFAR4, FGF8, FGFBP3, FGFR2, FHIP2A, FOXI2, FRA10AC1, FRAT1, FRAT2, FRG2B, FRMD4A, FRMPD2, FUOM, FXYD4, FZD8, GAD2, GATA3, GBF1, GDF10, GDF2, GDI2, GFRA1, GHITM, GJD4, GLRX3, GLUD1, GOLGA7B, GOT1, GPAM, GPR158, GPR15LG, GPR26, GPRIN2, GRID1, GRK5, GSTO1, GSTO2, GTPBP4, HABP2, HACD1, HECTD2, HELLS, HERC4, HHEX, HIF1AN, HK1, HKDC1, HMX2, HMX3, HNRNPF, HNRNPH3, HOGA1, HPS1, HPS6, HPSE2, HSPA12A, HSPA14, HTR7, HTRA1, IDE, IDI1, IDI2, IFIT1, IFIT1B, IFIT2, IFIT3, IFIT5, IKZF5, IL15RA, IL2RA, INA, INPP5A, INPP5F, INSYN2A, IPMK, ITGA8, ITGB1, ITIH2, ITIH5, ITPRIP, JAKMIP3, JCAD, JMJD1C, KAT6B, KAZALD1, KCNIP2, KCNK18, KCNMA1, KIAA1217, KIF11, KIF20B, KIF5B, KIFBP, KIN, KLF6, KLLN, KNDC1, LARP4B, LBX1, LCOR, LDB1, LDB3, LGI1, LHPP, LIPA, LIPF, LIPJ, LIPK, LIPM, LIPN, LOXL4, LRIT1, LRIT2, LRMDA, LRRC18, LRRC20, LRRC27, LRRTM3, LYZL1, LYZL2, LZTS2, MACROH2A2, MALRD1, MAP3K8, MAPK8, MARVELD1, MASTL, MAT1A, MBL2, MCM10, MCMBP, MCU, MEIG1, MGMT, MICU1, MINDY3, MINPP1, MKI67, MKX, MLLT10, MMP21, MMRN2, MMS19, MORN4, MPP7, MRC1, MRLN, MRPL43, MRPS16, MSMB, MSRB2, MSS51, MTG1, MTPAP, MXI1, MYO3A, MYOF, MYOZ1, MYPN, NANOS1, NCOA4, NDST2, NDUFB8, NEBL, NET1, NEURL1, NEUROG3, NFKB2, NHLRC2, NKX1-2, NKX2-3, NKX6-2, NMT2, NOC3L, NODAL, NOLC1, NPFFR1, NPM3, NPS, NPY4R, NRAP, NRBF2, NRG3, NRP1, NSMCE4A, NSUN6, NT5C2, NUDT13, NUDT5, NUTM2A, NUTM2D, OAT, ODAD2, OGA, OGDHL, OIT3, OLAH, OPALIN, OPN4, OPTN, OR13A1, OTUD1, P4HA1, PALD1, PANK1, PAOX, PAPSS2, PARD3, PARG, PAX2, PBLD, PCBD1, PCDH15, PCGF5, PCGF6, PDCD11, PDCD4, PDE6C, PDLIM1, PDSS1, PDZD7, PDZD8, PFKFB3, PFKP, PGAM1, PGBD3, PHYH, PHYHIPL, PI4K2A, PIK3AP1, PIP4K2A, PITRM1, PITX3, PKD2L1, PLA2G12B, PLAC9, PLAU, PLCE1, PLEKHA1, PLEKHS1, PLPP4, PLXDC2, PNLIP, PNLIPRP1, PNLIPRP2, PNLIPRP3, POFUT4, POLL, POLR3A, PPA1, PPIF, PPP1R3C, PPP2R2D, PPP3CB, PPRC1, PRAP1, PRDX3, PRF1, PRKCQ, PRKG1, PRLHR, PROSER2, PRPF18, PRTFDC1, PRXL2A, PSAP, PSD, PSTK, PTCHD3, PTEN, PTER, PTF1A, PTPN20, PTPRE, PWWP2B, PYROXD2, R3HCC1L, RAB11FIP2, RAB18, RASGEF1A, RASSF4, RBM17, RBM20, RBP3, RBP4, REEP3, RET, RGR, RGS10, RHOBTB1, RNLS, RPP30, RPP38, RPS24, RRP12, RSU1, RTKN2, RUFY2, SAMD8, SAR1A, SCD, SEC23IP, SEC24C, SEC31B, SEC61A2, SEMA4G, SEPHS1, SFMBT2, SFR1, SFRP5, SFTPA1, SFTPA2, SFTPD, SFXN2, SFXN3, SFXN4, SGMS1, SGPL1, SH2D4B, SH3PXD2A, SHLD2, SHOC2, SHTN1, SIRT1, SKIDA1, SLC16A12, SLC16A9, SLC18A2, SLC18A3, SLC25A16, SLC25A28, SLC29A3, SLC35G1, SLC39A12, SLC68A1, SLF2, SLIT1, SLK, SMC3, SMNDC1, SNCG, SORBS1, SORCS1, SORCS3, SPAG6, SPMIP5, SPOCK2, SPRN, SRGN, ST8SIA6, STAM, STAMBPL1, STK32C, STN1, STOX1, SUFU, SUPV3L1, SUV39H2, SVIL, SYCE1, SYNPO2L, SYT15, TACC2, TACR2, TAF3, TAF5, TASOR2, TBATA, TBC1D12, TCERG1L, TCF7L2, TCTN3, TDRD1, TECTB, TET1, TEX36, TFAM, THNSL1, TIAL1, TIMM23, TIMM23B, TLL2, TLX1, TM9SF3, TMEM236, TMEM254, TMEM26, TMEM273, TMEM72, TNKS2, TRDMT1, TRIM8, TRUB1, TSPAN14, TSPAN15, TUBAL3, TUBB8, TUBGCP2, TYSND1, UBE2D1, UBTD1, UCMA, UCN3, UNC5B, UPF2, UROS, USP54, USP6NL, UTF1, VAX1, VCL, VDAC2, VENTX, VIM, VPS26A, VSIR, VSTM4, VTI1A, VWA2, WAC, WAPL, WASHC2A, WASHC2C, WBP1L, WDFY4, WDR11, WDR37, WNT8B, XPNPEP1, YME1L1, ZCCHC24, ZDHHC16, ZDHHC6, ZEB1, ZFAND4, ZFYVE27, ZMIZ1, ZMYND11, ZNF22, ZNF239, ZNF248, ZNF25, ZNF32, ZNF33A, ZNF33B, ZNF365, ZNF37A, ZNF438, ZNF485, ZNF487, ZNF488, ZNF503, ZNF511, ZNF518A, ZRANB1, ZSWIM8, ZWINT

Column: 42003_2023_4683_MOESM7_ESM.xls-Chr11-f_Gene_ID
Caption: for those involved in neurodevelopment and neurodevelopmental and neurological disease (Fig. 1f, Supplementary Data **4**)  Supplementary Data 4
Genes (84): ACER3, APLP2, ARHGAP32, ASRGL1, BCO2, C2CD3, CAPN5, CCDC73, CD3E, CD82, CHORDC1, CLPB, CSTPP1, CTNND1, CTSF, CTTN, DDI1, DLAT, EMSY, FAM168A, FCHSD2, FLRT1, FOXR1, GSTP1, HYOU1, IFTAP, INTS4, KDM2A, LDLRAD3, LMO2, LRP4, ME3, METTL15, MRPL17, MS4A1, MS4A10, MS4A12, MS4A3, MS4A5, MS4A6A, NAV2, NELL1, NRXN2, NUP160, OR4A47, OR52E4, OR56A3, OR5M8, OR8B3, OR8J3, OSBP, PAAF1, PAK1, PATE4, PATL1, PGM2L1, PICALM, PLEKHA7, PPP6R3, PRMT3, RAB3IL1, RAB6A, RCN1, RNASEH2C, RNF214, RNH1, RRM1, SCGB2A2, SESN3, SLC35F2, SNX19, SPA17, STIP1, STK33, SYTL2, TENM4, THY1, TMEM134, TMEM45B, TRIM64, TSKU, UVRAG, VPS37C, VSTM5

Column: 42003_2023_4683_MOESM7_ESM.xls-Chr11-l_Gene_ID
Caption: for those involved in neurodevelopment and neurodevelopmental and neurological disease (Fig. 1f, Supplementary Data **4**)  Supplementary Data 4
Genes (99): ACER3, AIP, AP5B1, APLP2, AQP11, ARFGAP2, ASRGL1, B3GNT6, BACE1, BEST1, CAPRIN1, CASP12, CCDC83, CCDC86, CCDC87, CD3D, CD81, CENATAC, CNTN5, COMMD9, DEFB108B, DLG2, DNAJB13, EED, FAM181B, FAT3, FERMT3, FZD4, GRAMD1B, GUCY1A2, HARBI1, HEPHL1, HIPK3, HRAS, HYLS1, INTS4, KCNA4, KCNE3, KDM2A, KLHL35, LRP4, LRRC32, LRRC4C, MRGPRX3, MRPL21, MRPL48, MS4A1, MS4A12, MS4A13, MS4A2, MS4A8, NAV2, NECTIN1, NELL1, NRGN, NRIP3, NTM, OMP, OR10V1, OR4C13, OR52B4, OR56A3, OR56A5, OR5M11, OR8B4, OR8K5, OR9Q1, P2RY2, PATL1, PCF11, PGA3, PGM2L1, PIH1D2, PLEKHB1, POLA2, PPFIA1, PPME1, PPP6R3, PRRG4, PRSS23, PTPRJ, PTS, RAB39A, RASGRP2, RPS3, SCGB1D4, SELENOH, SHANK2, SLC6A5, SOX6, STIP1, TENM4, TMEM45B, TMPRSS5, TRIM49B, TRIM64B, TSPAN18, UVRAG, VPS11

Column: 42003_2023_4683_MOESM7_ESM.xls-11-hg19_kgXref_geneSymbol
Caption: for those involved in neurodevelopment and neurodevelopmental and neurological disease (Fig. 1f, Supplementary Data **4**)  Supplementary Data 4
Genes (1235): AAMDC, AASDHPPT, ABCC8, ABCG4, ABTB2, ACAD8, ACAT1, ACCS, ACCSL, ACER3, ACP2, ACRV1, ACTN3, ACY3, ADAMTS15, ADAMTS8, ADM, AGBL2, AHNAK, AIP, AKIP1, ALDH3B1, ALDH3B2, ALG8, ALG9, ALKBH3, ALKBH8, ALX4, AMBRA1, AMOTL1, AMPD3, ANAPC15, ANGPTL5, ANKK1, ANKRD13D, ANKRD42, ANKRD49, ANO1, ANO3, ANO5, ANO9, AP2A2, AP5B1, APBB1, API5, APIP, APLNR, APLP2, APOA1, APOA4, APOA5, APOC3, AQP11, ARAP1, ARCN1, ARFGAP2, ARFIP2, ARHGAP1, ARHGAP20, ARHGAP32, ARHGAP42, ARHGEF12, ARHGEF17, ARL14EP, ARL2, ARRB1, ART1, ART5, ASCL2, ASCL3, ASRGL1, ATG13, ATG16L2, ATG2A, ATL3, ATM, ATP5MG, B3GAT1, B3GAT3, B3GNT6, B4GALNT4, BACE1, BAD, BANF1, BARX2, BATF2, BBOX1, BBS1, BCL9L, BCO2, BDNF, BEST1, BET1L, BIRC2, BIRC3, BKGD, BLID, BMAL1, BRMS1, BRSK2, BSCL2, BSX, BTBD10, BTBD18, BTG4, BUD13, C11orf16, C11orf21, C11orf24, C11orf42, C11orf58, C11orf65, C11orf68, C11orf71, C11orf86, C11orf87, C11orf91, C11orf96, C1QTNF4, C2CD2L, C2CD3, CABP2, CABP4, CADM1, CALCA, CALCB, CAPN1, CAPN5, CAPRIN1, CARD16, CARD18, CARNS1, CARS1, CASP1, CASP12, CASP4, CASP5, CAT, CATSPER1, CATSPERZ, CAVIN3, CBL, CCDC15, CCDC179, CCDC34, CCDC73, CCDC81, CCDC82, CCDC83, CCDC85B, CCDC86, CCDC87, CCDC88B, CCDC89, CCDC90B, CCKBR, CCND1, CCS, CD151, CD248, CD3D, CD3E, CD3G, CD44, CD5, CD59, CD6, CD81, CD82, CDC42BPG, CDC42EP2, CDCA5, CDHR5, CDK2AP2, CDKN1C, CDON, CELF1, CENATAC, CEND1, CEP126, CEP164, CEP295, CEP57, CFAP300, CFAP68, CFL1, CHEK1, CHID1, CHKA, CHORDC1, CHRDL2, CHRM1, CHRM4, CHRNA10, CHST1, CIMAP1A, CKAP5, CLCF1, CLDN25, CLMP, CLNS1A, CLP1, CLPB, CNGA4, CNIH2, CNOT12, CNTF, CNTN5, COA4, COMMD9, COPB1, CORO1B, COX8A, CPSF7, CPT1A, CRACR2B, CREB3L1, CREBZF, CRTAM, CRY2, CRYAB, CSKMT, CSNK2A3, CSRP3, CST6, CSTF3, CSTPP1, CTNND1, CTR9, CTSC, CTSD, CTSF, CTSW, CTTN, CUL5, CWC15, CWF19L2, CXCR5, CYB561A3, CYB5R2, CYP2R1, DAGLA, DBX1, DCDC1, DCHS1, DCPS, DCUN1D5, DDB1, DDB2, DDI1, DDIAS, DDX10, DDX25, DDX6, DEAF1, DEFB108B, DENND2B, DENND5A, DEPDC7, DEUP1, DGAT2, DGKZ, DHCR7, DIXDC1, DKK3, DLAT, DLG2, DNAJB13, DNAJC24, DNAJC4, DNHD1, DPAGT1, DPF2, DPP3, DRAP1, DRC12, DRD2, DRD4, DSCAML1, DTX4, DUSP8, DYNC2H1, E2F8, EED, EEF1G, EFEMP2, EHBP1L1, EHD1, EHF, EI24, EIF1AD, EIF3F, EIF3M, EIF4G2, ELF5, ELMOD1, ELP4, EML3, EMSY, ENDOD1, EPS8L2, ESAM, ESRRA, ETS1, EXPH5, EXT2, F2, FADD, FADS1, FADS2, FADS3, FAM111A, FAM111B, FAM168A, FAM180B, FAM181B, FAM76B, FAM89B, FANCF, FAR1, FAT3, FAU, FBXO3, FCHSD2, FDX1, FDXACB1, FEN1, FERMT3, FEZ1, FGF19, FGF3, FGF4, FHIP1B, FIBIN, FIBP, FJX1, FKBP2, FLI1, FLRT1, FNBP4, FOLH1, FOLR1, FOLR2, FOLR3, FOSL1, FOXR1, FOXRED1, FREY1, FRMD8, FSHB, FTH1, FUT4, FXYD2, FXYD6, FXYD6-FXYD2, FYRD1, FZD4, GAB2, GAL, GAL3ST3, GALNT18, GANAB, GAS2, GATD1, GDPD4, GDPD5, GLB1L2, GLB1L3, GLYAT, GLYATL1, GLYATL2, GNG3, GPHA2, GPR137, GPR152, GPR83, GRAMD1B, GRIA4, GRIK4, GRK2, GRM5, GSTP1, GTF2H1, GUCY1A2, H2AX, HARBI1, HBB, HBD, HBE1, HBG1, HBG2, HEPACAM, HEPHL1, HEPN1, HIKESHI, HINFP, HIPK3, HMBS, HNRNPUL2, HOATZ, HPS5, HPX, HRAS, HSD17B12, HSPA8, HSPB2, HTATIP2, HTR3A, HTR3B, HYLS1, HYOU1, IFITM1, IFITM10, IFITM2, IFITM3, IFITM5, IFT46, IFTAP, IGF2, IGHMBP2, IGSF22, IGSF9B, IL10RA, IL18, IL18BP, ILK, IMMP1L, INCENP, INPPL1, INS, INS-IGF2, INSC, INTS4, INTS5, IPO7, IRAG1, IRF7, IZUMO1R, JAM3, JAML, JHY, JRKL, KAT5, KBTBD3, KBTBD4, KCNA4, KCNC1, KCNE3, KCNJ1, KCNJ11, KCNJ5, KCNK4, KCNK7, KCNQ1, KCTD14, KCTD21, KDM2A, KDM4D, KDM4E, KIAA1549L, KIF18A, KIRREL3, KLC2, KLHL35, KMT2A, KMT5B, KRTAP5-1, KRTAP5-10, KRTAP5-11, KRTAP5-2, KRTAP5-3, KRTAP5-4, KRTAP5-5, KRTAP5-6, KRTAP5-7, KRTAP5-8, KRTAP5-9, LAMTOR1, LARGE2, LAYN, LDHA, LDHAL6A, LDHC, LDLRAD3, LGALS12, LGR4, LIN7C, LIPT2, LMNTD2, LMO1, LMO2, LPXN, LRFN4, LRP4, LRP5, LRRC10B, LRRC32, LRRC4C, LRRC55, LRRC56, LRRN4CL, LRTOMT, LSP1, LTBP3, LTO1, LUZP2, LYVE1, MACROD1, MADD, MAJIN, MAML2, MAP3K11, MAP4K2, MAP6, MAPK8IP1, MARK2, MCAM, MDK, ME3, MED17, MED19, MEN1, METTL15, MFRP, MICAL2, MISFA, MMP1, MMP10, MMP12, MMP13, MMP20, MMP26, MMP27, MMP3, MMP7, MMP8, MOB2, MOGAT2, MPEG1, MPPED2, MPZL2, MPZL3, MRE11, MRGPRD, MRGPRE, MRGPRF, MRGPRG, MRGPRX1, MRGPRX2, MRGPRX3, MRGPRX4, MRPL11, MRPL16, MRPL17, MRPL21, MRPL23, MRPL48, MRPL49, MS4A1, MS4A10, MS4A12, MS4A13, MS4A14, MS4A15, MS4A2, MS4A3, MS4A4A, MS4A4E, MS4A5, MS4A6A, MS4A6E, MS4A7, MS4A8, MSANTD2, MSANTD4, MTA2, MTCH2, MTMR2, MTNR1B, MUC15, MUC2, MUC5AC, MUC5B, MUC6, MUS81, MYBPC3, MYEOV, MYO7A, MYOD1, MYRF, NAA40, NAALAD2, NAALADL1, NADSYN1, NAP1L4, NARS2, NAT10, NAV2, NCAM1, NCAPD3, NCR3LG1, NDUFC2, NDUFC2-KCTD14, NDUFS3, NDUFS8, NDUFV1, NECTIN1, NELL1, NEU3, NFRKB, NHERF4, NKAPD1, NLRP10, NLRP14, NLRP6, NLRX1, NNMT, NOX4, NPAS4, NPAT, NR1H3, NRGN, NRIP3, NRXN2, NTM, NUCB2, NUDT22, NUDT8, NUMA1, NUP160, NUP98, NXF1, NXPE1, NXPE2, NXPE4, OAF, OLFML1, OMP, OOSP2, OPCML, OR10A2, OR10A3, OR10A4, OR10A5, OR10A6, OR10AG1, OR10D3, OR10G4, OR10G7, OR10G8, OR10G9, OR10Q1, OR10S1, OR10V1, OR10W1, OR1S1, OR1S2, OR2AG1, OR2AG2, OR2AT4, OR2D2, OR2D3, OR4A15, OR4A16, OR4A47, OR4A5, OR4B1, OR4C11, OR4C12, OR4C13, OR4C15, OR4C16, OR4C3, OR4C45, OR4C46, OR4C6, OR4D10, OR4D11, OR4D5, OR4D6, OR4D9, OR4P4, OR4S1, OR4S2, OR4X1, OR4X2, OR51A2, OR51A4, OR51A7, OR51B2, OR51B4, OR51B5, OR51B6, OR51D1, OR51E1, OR51E2, OR51F1, OR51F2, OR51G1, OR51G2, OR51I1, OR51I2, OR51L1, OR51M1, OR51Q1, OR51S1, OR51T1, OR51V1, OR52A1, OR52A5, OR52B2, OR52B4, OR52B6, OR52D1, OR52E2, OR52E4, OR52E6, OR52E8, OR52H1, OR52I1, OR52I2, OR52J3, OR52K1, OR52K2, OR52L1, OR52M1, OR52N1, OR52N2, OR52N4, OR52N5, OR52R1, OR52W1, OR56A1, OR56A3, OR56A4, OR56A5, OR56B1, OR56B4, OR5A1, OR5A2, OR5AK2, OR5AN1, OR5AP2, OR5AR1, OR5AS1, OR5B12, OR5B17, OR5B2, OR5B21, OR5B3, OR5D13, OR5D14, OR5D16, OR5D18, OR5F1, OR5I1, OR5J2, OR5L1, OR5L2, OR5M1, OR5M10, OR5M11, OR5M3, OR5M8, OR5M9, OR5P2, OR5P3, OR5T1, OR5T2, OR5T3, OR5W2, OR6A2, OR6M1, OR6Q1, OR6T1, OR6X1, OR8A1, OR8B12, OR8B2, OR8B3, OR8B4, OR8B8, OR8D1, OR8D2, OR8D4, OR8G1, OR8H1, OR8H2, OR8H3, OR8I2, OR8J1, OR8J3, OR8K1, OR8K3, OR8K5, OR8U3, OR8U8, OR9G4, OR9G9, OR9I1, OR9Q1, OR9Q2, OSBP, OSBPL5, OTOG, OTUB1, OVCH2, OVOL1, P2RX3, P2RY2, P2RY6, P4HA3, PAAF1, PACS1, PACSIN3, PAFAH1B2, PAK1, PAMR1, PANX1, PANX3, PARVA, PATE1, PATE2, PATE3, PATE4, PATL1, PAX6, PC, PCF11, PCNX3, PCSK7, PDE2A, PDE3B, PDGFD, PDHX, PELI3, PEX16, PGA3, PGA4, PGA5, PGAP2, PGGHG, PGM2L1, PGR, PHF21A, PHLDA2, PHLDB1, PHOX2A, PHRF1, PICALM, PIDD1, PIH1D2, PIK3C2A, PITPNM1, PIWIL4, PKNOX2, PKP3, PLAAT2, PLAAT3, PLAAT4, PLAAT5, PLCB3, PLEKHA7, PLEKHB1, PLET1, PNPLA2, POGLUT3, POLA2, POLD3, POLD4, POLR2G, POLR2L, POU2AF1, POU2AF2, POU2AF3, POU2F3, PPFIA1, PPFIBP2, PPME1, PPP1CA, PPP1R14B, PPP2R1B, PPP2R5B, PPP6R3, PRCP, PRDM10, PRDM11, PRDX5, PRG2, PRG3, PRMT3, PRPF19, PRR5L, PRRG4, PRSS23, PSMA1, PSMC3, PSMD13, PTDSS2, PTGDR2, PTH, PTPMT1, PTPN5, PTPRCAP, PTPRJ, PTS, PUS3, PYGM, QSER1, RAB1B, RAB30, RAB38, RAB39A, RAB3IL1, RAB6A, RAD9A, RAG1, RAG2, RAPSN, RASGRP2, RASSF10, RASSF7, RBM14, RBM14-RBM4, RBM4, RBM4B, RBM7, RBMXL2, RCE1, RCN1, RCOR2, RDX, RELA, RELT, REXO2, RHOD, RHOG, RIC3, RIC8A, RIN1, RNASEH2C, RNF121, RNF141, RNF169, RNF214, RNF26, RNH1, ROBO3, ROBO4, ROM1, RPL27A, RPLP2, RPS13, RPS25, RPS3, RPS6KA4, RPS6KB2, RPUSD4, RRAS2, RRM1, RRP8, RSF1, RTN3, RTN4RL2, SAA1, SAA2, SAA2-SAA4, SAA4, SAAL1, SAC3D1, SART1, SAXO4, SBF2, SC5D, SCGB1A1, SCGB1C1, SCGB1D1, SCGB1D2, SCGB1D4, SCGB2A1, SCGB2A2, SCN2B, SCN3B, SCN4B, SCT, SCUBE2, SCYL1, SDHAF2, SDHD, SELENOH, SERGEF, SERPING1, SERPINH1, SESN3, SF1, SF3B2, SHANK2, SIAE, SIDT2, SIGIRR, SIK2, SIK3, SIPA1, SIRAL1, SIRT3, SLC15A3, SLC17A6, SLC1A2, SLC22A10, SLC22A11, SLC22A12, SLC22A24, SLC22A25, SLC22A6, SLC22A8, SLC22A9, SLC25A22, SLC25A45, SLC29A2, SLC35C1, SLC35F2, SLC36A4, SLC37A2, SLC37A4, SLC39A13, SLC3A2, SLC43A1, SLC43A3, SLC5A12, SLC67A1, SLC6A5, SLCO2B1, SLN, SMCO4, SMIM35, SMPD1, SMTNL1, SNX19, SNX32, SORL1, SOX6, SPA17, SPATA19, SPCS2, SPDYC, SPI1, SPINDOC, SPON1, SPTBN2, SPTY2D1, SRPRA, SRSF8, SSH3, SSRP1, ST14, ST3GAL4, STARD10, STIM1, STIP1, STK33, STT3A, STX3, STX5, SVIP, SWAP70, SYT12, SYT13, SYT7, SYT8, SYT9, SYTL2, SYVN1, TAF10, TAF1D, TAF6L, TAGLN, TALDO1, TBC1D10C, TBCEL, TBX10, TCIRG1, TCN1, TCP11L1, TEAD1, TECTA, TENM4, TESMIN, TEX12, TH, THAP12, THRSP, THY1, THYN1, TIGD3, TIMM10, TIMM10B, TIMM8B, TIRAP, TKFC, TLCD5, TM7SF2, TMEM109, TMEM123, TMEM126A, TMEM126B, TMEM132A, TMEM134, TMEM135, TMEM138, TMEM151A, TMEM179B, TMEM216, TMEM218, TMEM223, TMEM225, TMEM25, TMEM258, TMEM41B, TMEM45B, TMEM80, TMEM86A, TMEM9B, TMPRSS13, TMPRSS4, TMPRSS5, TMX2, TNNI2, TNNT3, TOLLIP, TOP6BL, TP53AIP1, TP53I11, TPBGL, TPCN2, TPH1, TPP1, TRAF6, TRAPPC4, TREH, TRIM21, TRIM22, TRIM29, TRIM3, TRIM34, TRIM44, TRIM48, TRIM49, TRIM49B, TRIM49C, TRIM5, TRIM51, TRIM6, TRIM6-TRIM34, TRIM64, TRIM64B, TRIM64C, TRIM66, TRIM68, TRIM77, TRMT112, TRPC6, TRPM5, TRPT1, TSG101, TSGA10IP, TSKU, TSPAN18, TSPAN32, TSPAN4, TSSC4, TTC12, TTC17, TTC36, TTC9C, TUB, TUT1, TYR, UBASH3B, UBE2L6, UBE4A, UBQLN3, UBQLNL, UBTFL1, UBXN1, UCP2, UCP3, UEVLD, UNC93B1, UPK2, UQCC3, USH1C, USP2, USP28, USP35, USP47, UVRAG, VEGFB, VPS11, VPS26B, VPS37C, VPS51, VSIG2, VSTM5, VWA5A, VWCE, WDR74, WEE1, WNT11, WT1, XRRA1, YAP1, YIF1A, YPEL4, ZBED5, ZBTB16, ZBTB3, ZBTB44, ZC3H12C, ZDHHC13, ZDHHC24, ZDHHC5, ZFP91, ZFPL1, ZFTA, ZNF143, ZNF195, ZNF202, ZNF214, ZNF215, ZNF408, ZNHIT2, ZNRD2, ZP1, ZPR1, ZW10

Column: 42003_2023_4683_MOESM7_ESM.xls-Chr12-f_Gene_ID
Caption: for those involved in neurodevelopment and neurodevelopmental and neurological disease (Fig. 1f, Supplementary Data **4**)  Supplementary Data 4
Genes (98): ACAD10, ACADS, ADAMTS20, ADGRD1, AICDA, ALG10, ALG10B, AMDHD1, AMHR2, ANO6, APAF1, ATXN2, ATXN7L3B, BCAT1, BCDIN3D, BORCS5, C12orf75, CACNA2D4, CAND1, CAPZA3, CCDC38, CCDC60, CCDC63, CCDC91, CCNT1, CD163, CFAP251, CLEC12A, CLIP1, CMKLR1, CORO1C, CREBL2, DDX23, DERA, DPY19L2, DRC2, DUSP16, FAR2, FGD4, GTSF1, H1-7, HCAR2, HSD17B6, IFT81, ITPR2, KLHL42, KRT82, KSR2, LALBA, LLPH, LRRK2, LYLDT1, MMP19, MYRFL, NDUFA9, NR2C1, NTN4, NUP37, OASL, OR10P1, OR6C70, OR8S1, ORAI1, OTOGL, PCED1B, PEX5, PIK3C2G, PKP2, PLEKHA5, POC1B, PPHLN1, PRB2, PXN, RAB3IP, RBM19, RDH16, RPS26, SAXO6, SBNO1, SCAF11, SCN8A, SCYL2, SOAT2, SOX5, STAB2, TAFA2, TMBIM4, TMEM116, TRHDE, TSPAN9, TUBA1C, TXNRD1, ULK1, VAMP1, VEZT, YAF2, YEATS4, ZNF664

Column: 42003_2023_4683_MOESM7_ESM.xls-Chr12-l_Gene_ID
Caption: for those involved in neurodevelopment and neurodevelopmental and neurological disease (Fig. 1f, Supplementary Data **4**)  Supplementary Data 4
Genes (97): AACS, ACKR5, ACSM4, AEBP2, ALDH2, ALG10B, AMDHD1, APAF1, APOBEC1, ATF7IP, ATP2A2, ATXN2, BCAT1, BICDL1, CCDC91, CHST11, CLEC12A, CLEC6A, CNOT2, CREBL2, CUX2, DUSP16, ELK3, ERBB3, FAIM2, FAM90A1, FAR2, FGD4, FGD6, FICD, FKBP11, FRS2, GALNT4, GALNT8, HAL, HCAR3, IGF1, INTS13, IRAK3, ITPR2, KANSL2, KCNC2, KCNH3, KMT5A, KRT75, LALBA, LRTM2, MFAP5, MORN3, MRPL51, MUC19, MYL2, MYRFL, NCKAP1L, NUAK1, OR6C68, OR8S1, OS9, OTOGL, PARPBP, PHLDA1, PLCZ1, PLEKHA5, PPHLN1, PRPH, PRR13, PTGES3, PTHLH, PUS1, PUS7L, PYM1, RAB3IP, RAP1B, RBMS2, RFC5, RFLNA, RND1, RXYLT1, SCN8A, SDR9C7, SIRT4, SLC15A5, SLC17A8, SLC38A1, SLC6A15, SNRPF, SPMIP11, SPPL3, SSH1, STAB2, SYT10, TMBIM4, TMT1B, VEZT, WIF1, YAF2, ZNF641
